Paper: PMC11349789
Gene lists read by software from the paper's tables and supplementary files (Rummagene). Names were converted to human gene symbols, whatever the organism studied; row order is not kept.

Column: 40291_2024_720_MOESM1_ESM.pdf-0-Gene
Genes (7): SCN2A, ADSL, TSEN54, ALDH7A1, PNPO, SCN1A, KCNQ2

Column: 40291_2024_720_MOESM1_ESM.pdf-2-Gene
Genes (9): MMAA, CSNK2B, GRIN1, SCN1A, KCNQ2, SLC13A5, CHD2, AMT, DCX

Column: 40291_2024_720_MOESM1_ESM.pdf-49-Unnamed_0
Genes (5): GNAS, PMPCA, ASH1L, HNRNPU, HSD17B1
